Paper: PMC8600447
Source: Rummagene, which extracts columns of genes from supplementary tables. Genes are given as human symbols even where the study used another organism, and not in the table's order.

Column: v1.xml-Table_2-Gene
Genes (5): BANF1, LBR, LEMD3, LMNA, ZMPSTE24
